Paper: PMC13616390
Source: Rummagene, which extracts columns of genes from supplementary tables. Genes are given as human symbols even where the study used another organism, and not in the table's order.

Column: ADVS-9999-e77845-s001.docx-0-Gene
Genes (6): ACAN, COL1A1, COL2A1, GAPDH, MMP13, SOX9
